Paper: PMC8261504 (part 120 of 183)
Source: Rummagene, which extracts columns of genes from supplementary tables. Genes are given as human symbols even where the study used another organism, and not in the table's order.

Column: ADVS-8-2101458-s006.xlsx-S_Table_8_1_TCGA-Unnamed_107
Caption: Supporting Table 8.1  Click here for additional data file
Genes (1046): ABCA7, ABCB1, ABCB7, ABCB8, ABL1, ABT1, ABTB2, ACAP1, ACIN1, ACP1, ACSL4, ACTG1, ACTN1, ACTR2, ADAM10, ADAM12, ADCK2, ADCY7, ADD3, ADIPOR2, ADORA1, ADORA2B, AFF4, AGAP2, AGPAT1, AGR2, AGTR2, AHNAK, AIF1L, AK1, AKAP12, AKAP7, AKAP9, AKT1, AKT1S1, ALAS1, ALDH18A1, ALDH1A3, ALDH6A1, ALPI, AMPD3, ANAPC10, ANAPC11, ANG, ANGPTL4, ANK2, ANK3, ANKRD36, ANLN, ANO10, ANOS1, ANP32B, AOX1, API5, APOBEC3G, AQP3, ARAP1, ARF1, ARHGAP12, ARHGAP32, ARHGAP35, ARHGDIB, ARHGEF10, ARK2N, ARL17A, ARMC8, ARRB1, ARSG, ARX, ASF1A, ASNS, ASPHD2, ASPM, ATF2, ATF7, ATP1A1, ATP2C2, ATP5F1D, ATP5MC1, ATP5PB, ATP5PF, ATP6V0E1, AUTS2, AXDND1, B3GNT4, B4GALT1, BAALC, BAG3, BAIAP2, BAK1, BAX, BBS4, BCL11A, BCL11B, BCL2A1, BCL6, BCL9, BCL9L, BEX1, BGN, BHLHE40, BLCAP, BLTP1, BLTP3A, BMF, BNIP3L, BPGM, BPIFB1, BTD, BTF3L4, BTG1, BUB1, C16orf90, C18orf54, C1QBP, C1S, C1orf216, C3, C6orf15, C8A, CA2, CA3, CAD, CALB1, CALM1, CALM3, CAMP, CAND1, CAPNS1, CAPRIN1, CASP8, CAT, CAV1, CBFA2T2, CBLC, CBR1, CBR4, CBX7, CCDC86, CCL23, CCL4, CCNA2, CCND1, CCNE1, CCNE2, CCNF, CCNG2, CCNL1, CCNL2, CCT5, CD24, CD248, CD302, CD72, CD9, CD93, CD99, CDC42EP4, CDC6, CDIPT, CDK2, CDK4, CDK6, CDR2, CDS1, CDT1, CEACAM6, CEBPA, CEMIP, CEP104, CEP68, CHCHD10, CHD1L, CHEK2, CHKA, CHN2, CHODL, CHRNB1, CHRNB4, CHST3, CIDEC, CLCN4, CLEC2L, CLEC4D, CNR2, CNST, COL11A1, COL1A1, COL1A2, COL3A1, COL4A2, COL6A2, COMMD8, COPZ2, COQ3, CORO1C, COX5A, COX7A1, CPN2, CPQ, CPS1, CPSF7, CRADD, CRNKL1, CRX, CRYL1, CSNK1A1, CSNK1E, CSRP1, CTBP2, CTH, CTNNAL1, CTNNB1, CTNND2, CTSL, CTTN, CUL1, CXCL1, CXCL10, CXCL12, CXCL2, CXCL8, CXCR5, CYB5B, CYBA, CYBB, CYFIP1, CYP2U1, CYRIB, DAPK2, DBF4, DBI, DCAF15, DCAF7, DCAF8, DDAH1, DDB1, DDIAS, DDN, DDX21, DDX28, DENND3, DGKD, DHH, DHPS, DHRS1, DHRS7, DHX29, DHX38, DHX9, DIAPH3, DLG1, DLGAP5, DLK1, DLX4, DMD, DMKN, DMPK, DNAJB4, DNAJC6, DNAJC7, DNMT3L, DRAM2, DRD4, DSC2, DSG2, DUSP1, DUSP14, DUSP16, E2F8, EDNRA, EDNRB, EFNA2, EGFR, EGLN1, EGLN3, EGR1, EHBP1, EIF2AK2, EIF3A, EIF3F, EIF4G1, ELAPOR1, ELF5, ELMO3, ELOB, ELOC, ELOVL6, ELP1, EMB, EMP1, EMP3, EMX2, EN1, ENC1, ENO1, ENO2, ENOSF1, ENTPD3, EPB41L2, ERBB3, ERCC8, EREG, ERF, ERG28, ETS1, EVL, EXOC3L4, EXOSC10, EXOSC5, EYA4, F11, F2RL1, FABP3, FABP5, FAM120AOS, FAM13A, FARSA, FASTKD1, FBXO2, FDFT1, FGD1, FGD3, FGFR2, FGFR3, FHL1, FILIP1L, FKBP10, FKBP11, FLNA, FLRT2, FLT4, FMNL2, FOLR1, FOSL2, FOXO1, FOXP1, FPR3, FRMD6, FRMD8, FRRS1, FZD4, FZD5, GABRA4, GABRP, GADD45A, GAL, GALC, GALR3, GATA5, GDF15, GDI2, GEMIN2, GGNBP2, GINS1, GJA1, GLCCI1, GLIS3, GLRA3, GM2A, GNA13, GNA14, GNAI2, GNAT1, GNB3, GNG12, GNMT, GNRH2, GPA33, GPAA1, GPHN, GPR137B, GPR25, GPR33, GPT, GPX6, GRID2, GRIN2C, GRINA, GRN, GRTP1, GSDMA, GSDMB, GSDME, GSE1, GSK3B, GSTM2, GSTM3, GTF2A2, GTF2H5, GULP1, H1-0, H2AC18, H2AC8, H2AX, H2BC21, H3C11, H3C3, HAGHL, HAT1, HAUS6, HAUS8, HCCS, HCRTR2, HDDC3, HDIP1, HENMT1, HERC1, HERPUD1, HEY1, HEYL, HGF, HHAT, HIVEP2, HK3, HM13, HMGA2, HMX2, HNRNPL, HOXA3, HOXA5, HOXA9, HOXC13, HOXD3, HPGDS, HRAS, HRH3, HSP90AB1, HSPA14, HSPA8, HTATIP2, HTR1E, HTR2C, HYAL2, IARS2, ICA1, ICAM1, ID2, IDH1, IFI30, IFI35, IFNA6, IFNB1, IFT80, IGF2R, IKBKE, IL15RA, IL1A, IL1B, IL1R2, IL1RAP, IL26, IL27RA, IL6, IL6ST, INHBA, INHBB, INHBE, INSIG1, INTS13, INTS6L, IQCE, IRAK1BP1, IRAK3, IRF7, ISL2, ITGA4, ITGA5, ITGB1, ITGB1BP2, ITGB5, ITM2C, ITPK1, ITPR1, JADE3, JAG1, JCHAIN, JPT1, JUN, KATNA1, KCNJ16, KCNK12, KCNQ4, KCTD12, KCTD5, KDR, KIF15, KIF20B, KIF21B, KIF2A, KIF4A, KIRREL2, KIT, KLC1, KLF13, KLHL30, KLHL35, KLRB1, KNG1, KPNA2, KRT7, KRT83, L3MBTL3, LAMA5, LBX2, LCMT2, LDB2, LGALS2, LGALS7, LGI4, LHFPL2, LHX9, LIG1, LIMD2, LIMS3, LITAF, LMBRD1, LONP1, LRRFIP2, LSM5, LST1, LTA4H, LTBP2, MACIR, MAGEH1, MAN2B1, MAP1S, MAP2K3, MAP2K5, MAP3K8, MAP3K9, MAPK1, MAPK7, MAPK9, MAPRE1, MARCKS, MARK2, MARK4, MAST2, MATN1, MBD2, MBOAT2, MC5R, MCHR1, MCM6, MCM7, MCRIP1, MDFI, MED23, MEF2C, MELK, METAP1, MFSD1, MGAT2, MGLL, MIA2, MICU3, MKNK1, MLST8, MMRN2, MPP4, MPZL1, MRAS, MRM1, MRPL3, MRPL58, MRPS11, MRPS28, MT2A, MT4, MTDH, MTERF2, MTHFD2L, MTMR6, MTTP, MUC6, MUTYH, MYC, MYCN, MYH6, MYL12B, MYO15B, MYO1A, MYOD1, MYOF, MYPN, N4BP3, NASP, NAXD, NBPF1, NBPF10, NCAM1, NCBP2, NCEH1, NCOA1, NDUFA2, NDUFA5, NDUFAB1, NDUFB8, NDUFS6, NEDD4L, NEMP1, NET1, NETO2, NEURL1, NFASC, NFE2L2, NFE2L3, NFKBIA, NFYB, NME2, NMT2, NNMT, NOL6, NPEPL1, NPR3, NPTN, NPY2R, NR1H3, NR4A2, NR4A3, NR5A2, NRBP2, NSD3, NSL1, NSMCE4A, NTAQ1, NUBP1, NUDT12, NUP188, NUP54, NUP88, NXPE2, OAS3, ODC1, OGFOD3, OR1I1, OR2A12, OR6K6, OR7A10, OR9Q2, P4HA1, P4HA2, P4HTM, PAIP1, PAK4, PALMD, PANK4, PARM1, PARP1, PASK, PCDH18, PCDH7, PCDHB5, PCDHGA4, PCMTD1, PCP4L1, PDE6G, PDK1, PDLIM5, PDXK, PDZD11, PEA15, PEAK1, PECAM1, PEG3, PEX3, PGAM1, PGBD5, PGM1, PHF2, PHLDA3, PIEZO2, PIGN, PIGO, PIGV, PIK3C2A, PIK3CG, PIM2, PITPNC1, PKMYT1, PLAAT4, PLCL2, PLEC, PLEKHF2, PLPP3, PLS1, PLS3, PLSCR3, PMM1, PMP22, PNLIPRP1, PODXL, POGZ, POLH, POLR2H, POLRMT, PON1, POP7, PPFIA3, PPIC, PPIH, PPP1R11, PPP1R14B, PPP1R15A, PPP1R3B, PPP1R9A, PPP2CB, PPP2R1B, PPP3CA, PREPL, PRIM1, PRKACB, PRKAR1A, PRKAR1B, PRKCI, PRKCQ, PRKCZ, PRKDC, PSAT1, PSEN1, PSG4, PSMA1, PSMA4, PSMA5, PSMB4, PSMB5, PSMB7, PSMC2, PSMD12, PSMD13, PSMD2, PSMD7, PSME4, PSPH, PTBP1, PTGDS, PTH1R, PTOV1, PTP4A3, PTPRA, PTPRC, PTPRM, PUF60, RAB18, RAB22A, RAB31, RAB38, RAB3B, RAB5IF, RABAC1, RABIF, RAD1, RAD54B, RAE1, RAN, RAPGEF1, RASD1, RB1CC1, RBFA, RBM10, RBM12B, RBM14, RBM7, RBPMS, RCN1, REEP5, RELB, RELN, RERG, RETREG1, REV3L, RGN, RGS20, RHOB, RHOBTB1, RHOBTB3, RIGI, RIMBP2, RIOK3, RITA1, RMI1, RND2, RND3, RNF121, RNF123, RNF14, ROBO3, ROCK2, ROMO1, RORA, ROS1, RPA1, RPA2, RPAIN, RPL34, RPL36A, RPL37, RPL37A, RPLP0, RPS11, RPS16, RPS27, RPS27A, RPS6KA4, RPS6KB2, RPS9, RRAGD, RRM1, RRM2, RTN4, RTP3, RWDD2B, S100A16, SAC3D1, SACK1H, SAMD15, SAMD4A, SAMSN1, SAPCD1, SARS2, SCAP, SCARB2, SCGB2A2, SCNN1A, SDC4, SDHC, SEC11C, SEC61B, SELENBP1, SEMA6B, SERPINA10, SERPINC1, SERPIND1, SESN3, SF3B1, SFN, SFXN4, SGCB, SGCE, SGK1, SGSH, SH3BP5, SH3KBP1, SH3RF1, SH3RF3, SHC1, SHTN1, SIGLEC15, SIGLEC7, SIK3, SIM1, SIRT2, SLC11A2, SLC16A6, SLC17A7, SLC1A1, SLC22A5, SLC25A11, SLC25A33, SLC25A36, SLC25A4, SLC26A2, SLC2A3, SLC2A5, SLC31A2, SLC34A2, SLC35C1, SLC37A4, SLC39A11, SLC4A7, SLC6A6, SLC75A1, SLC7A1, SLC7A5, SLC7A8, SMAD2, SMAD7, SMAGP, SMARCA2, SMC3, SMC4, SMIM15, SMIM29, SMOX, SNRPA1, SNRPD2, SNRPD3, SNX18, SOCS1, SOFU1, SOS1, SPARC, SPOCK1, SPRY2, SPTBN1, SRA1, SRC, SRGAP2, SRSF1, SRSF2, SSB, ST6GALNAC2, ST8SIA3, STAP2, STK16, STMN1, STMN3, STOM, STX4, STXBP1, SUSD3, SV2A, SWAP70, SYDE1, SYNE2, SYNJ2, SYNM, SYNPO, SYT11, SYT12, TACC1, TAF5, TAF9, TAGLN, TANC1, TARP, TAS2R31, TBC1D24, TBPL1, TBR1, TCF20, TCF21, TCF7L2, TECR, TEK, TEKT2, TENT5A, TERF1, TES, TESK1, TFAP2B, TFEC, TGFB1, TGFBR1, THBS2, THOC1, THOC5, TK1, TLR1, TLR4, TMED10, TMEM125, TMEM134, TMEM140, TMEM243, TMEM256, TMOD1, TMPO, TMPRSS6, TMSB10, TMT1A, TMX4, TNC, TNFAIP3, TNFRSF10B, TNFRSF11B, TNFRSF17, TNFRSF25, TNFRSF6B, TNIK, TNNT1, TNPO3, TNS1, TOP2A, TPI1, TPP2, TPSB2, TRA2A, TRAPPC8, TRIM13, TRIM21, TRIM69, TRMT6, TRNP1, TRPA1, TSHR, TSPAN33, TUBB6, TWF1, TXNIP, TYMS, TYROBP, UACA, UBA52, UBALD2, UBAP2L, UBE2C, UBTF, UBXN2A, UGT2B28, UNCX, UNG, UPP1, UQCRC1, UQCRQ, USH1G, USP24, VAT1, VAV1, VCAM1, VCL, VHL, VLDLR, VSX2, VTI1A, WASHC3, WBP1L, WDHD1, WDR48, WDR76, WLS, WNT3, WSCD1, WWC1, WWP1, XAGE2, YAP1, YEATS4, YKT6, YWHAB, ZBED2, ZC3HC1, ZCCHC24, ZFPM2, ZFX, ZMYM3, ZNF135, ZNF226, ZNF277, ZNF292, ZNF512B, ZNF516, ZNF71, ZSCAN26, ZSWIM6

Column: ADVS-8-2101458-s006.xlsx-S_Table_8_1_TCGA-Unnamed_108
Caption: Supporting Table 8.1  Click here for additional data file
Genes (1036): ABCC6, ABHD8, ACAD11, ACADVL, ACBD3, ACD, ACOT7, ACSL6, ACTA2, ACTG2, ACVR1B, ADAM15, ADARB2, ADCY9, ADGRG6, ADNP, ADORA2A, AEN, AFG1L, AGBL2, AGGF1, AGPAT5, AHCY, AHNAK2, AIF1, AKAP9, AKR1C1, AKT1, ALB, ALCAM, ALDH1A1, ALDH1A3, ALDOC, AMFR, AMZ2, ANGPT1, ANKH, ANKRA2, ANKRD1, ANKRD17, ANKRD28, ANP32E, ANXA3, ANXA9, AP1S1, AP2A1, APBB3, ARF6, ARHGAP1, ARHGAP11B, ARHGAP21, ARHGEF1, ARHGEF12, ARHGEF2, ARIH1, ARL14EP, ARL3, ARL4C, ART4, ASAH1, ASAP1, ASB2, ATAD2, ATF2, ATG4B, ATOH8, ATP10A, ATP13A3, ATP5MC2, ATP5PO, ATP6V0A1, ATP6V0E2, ATP9B, ATPAF2, ATRX, AURKB, AXIN2, AZU1, B3GAT3, B3GNT3, B4GALT4, B4GALT6, BACH1, BAMBI, BARD1, BASP1, BBLN, BBX, BCAT1, BCKDHA, BDH2, BEND5, BEX4, BICC1, BIK, BIRC2, BIRC5, BLK, BLOC1S5, BMP6, BMP7, BNC1, BOP1, BRCA1, C1orf210, C20orf204, C4orf46, C5orf22, C9, CA1, CA12, CACHD1, CAD, CADM3, CADPS2, CALD1, CALHM6, CALM2, CALML4, CALR, CALU, CAMK4, CAMTA1, CASP3, CASP6, CAV2, CBLB, CBX8, CCDC51, CCL11, CCL4, CCNA1, CCNB2, CCND2, CCNE1, CCNH, CCNL1, CCT2, CCT5, CCZ1, CD109, CD200, CD24, CD47, CD52, CD70, CD81, CD9, CD93, CDC27, CDC42EP3, CDC6, CDCA7, CDH13, CDH16, CDK1, CDK14, CDK2, CDKN2A, CDKN2C, CEACAM1, CEBPD, CEBPG, CELA2A, CELSR1, CENPF, CENPU, CENPW, CEP290, CFD, CFLAR, CGRRF1, CHEK1, CHEK2, CHN1, CKAP4, CKS1B, CLCA1, CLDN11, CLDN15, CLDN18, CLEC5A, CLEC7A, CNBP, CNTROB, COCH, COL1A2, COL4A6, COL5A2, COL6A3, COPS9, COQ3, CORO6, CORO7, COTL1, COX7A2, COX7C, COXFA4, CPA5, CPB2, CPOX, CPQ, CPSF2, CPT1A, CRABP2, CRADD, CREBBP, CRLS1, CRTAM, CSAD, CSF1, CSMD3, CSN2, CSNK1G2, CSPG4, CSRP2, CTBP2, CTH, CTSD, CTSH, CTSL, CTSO, CX3CR1, CXCL12, CXCL3, CXCL9, CXCR2, CXCR4, CYB5A, CYBB, CYP2D6, CYP39A1, DAB2, DAP3, DBI, DCAF11, DCAF4, DCTN6, DDOST, DDX19B, DDX21, DDX5, DDX51, DECR1, DEFA4, DEK, DHRS13, DHRS2, DLAT, DMD, DMPK, DMXL2, DNAH3, DNAJB12, DNAJC7, DOCK4, DOCK6, DOCK8, DPCD, DPM1, DRAM2, DRC3, DSG2, DST, DTD1, DUSP6, DYNLRB2, E2F8, EAPP, EBI3, ECM1, ECT2, EFNB2, EFR3A, EGFR, EGR2, EHD4, EIF4A1, EIF4E3, EIF4EBP1, ELANE, ELF1, ELF3, ELF4, ELF5, ELL2, ELOA, ELOVL6, EMILIN3, EMP1, EMP2, ENO1, ENPEP, ENPP2, ENTPD1, ENTPD4, EP300, EPAS1, EPB41L2, EPHA3, EPHX1, EPHX4, ERCC1, ERCC2, ERCC6L, ESRRG, ETHE1, ETS1, EVC, EXOSC9, FABP7, FADS2, FAH, FAHD2A, FAM110B, FAM162A, FAM3C, FAM50A, FARP1, FARSA, FAT4, FBP2, FBXO5, FCER1G, FEM1B, FEN1, FERMT2, FGD1, FGF19, FGF21, FGFR1OP2, FGL2, FHL1, FJX1, FKBP1A, FMNL2, FNDC3B, FNTA, FOCAD, FOSL2, FOXG1, FOXO3, FOXQ1, FRMD4A, FSD2, FTSJ1, FUCA1, FUS, FXR2, FZD2, GABBR1, GABRE, GADD45B, GADD45G, GALNT16, GALNT7, GAPDHS, GBA1, GBF1, GBP4, GC, GCKR, GCLC, GCSAML, GDF5, GFM1, GFOD1, GFRA4, GGA3, GH1, GIP, GLA, GLS, GLUL, GMNN, GMPS, GNAI1, GNB5, GNG11, GNG3, GNG7, GNPNAT1, GNPTAB, GNRHR, GOLM1, GOLT1A, GOPC, GORASP2, GPATCH4, GPC1, GPC5, GPD2, GPM6B, GPNMB, GPR12, GPR180, GPR183, GPR50, GPR84, GRHL2, GRIN2D, GRK2, GSDMB, GSPT1, GSTM3, GSTO1, GSX1, GTF2H4, GTPBP4, GTSE1, GUCY1B1, GXYLT1, GYS2, H2AC11, H2AC17, H2AC20, H3C4, H3C6, H3C7, H3C8, HADH, HAMP, HAS2, HBEGF, HBG2, HCK, HDAC1, HDAC3, HEG1, HGF, HILPDA, HLA-E, HLF, HMGB2, HMMR, HNRNPU, HOGA1, HOXA9, HOXC5, HOXC8, HOXD13, HP1BP3, HPCAL1, HRAS, HRH1, HS2ST1, HSD17B1, HSD17B12, HSP90AA1, HSP90AB1, HSP90B1, HSPA1A, HSPA1B, HTR1F, IDH2, IDH3A, IDI1, IER5, IER5L, IFFO2, IFI27, IFIT1, IFIT2, IFNA7, IFNG, IFT74, IGF2, IGFBP5, IGSF1, IKBKG, IKZF5, IL17RE, IL19, IL1RAP, IL2RA, IL32, IL33R, IL6, IL7R, ILF3, INA, INCENP, ING1, INKA1, INO80B, INPP4A, INPP5A, INSR, INTS12, IPO7, IPO8, IQGAP1, IRF7, IRS2, ISCA1, ISCU, ISG15, ISG20L2, ISLR, ITGA2B, ITGA9, JKAMP, JPH3, JUP, KANK1, KCNAB3, KCNE4, KCNMA1, KCTD5, KDM5B, KIAA2013, KIF15, KIF23, KIF2C, KLF13, KLF2, KLHDC3, KLHL3, KREMEN2, KRT10, KRT13, KRT71, KRT81, KSR1, KYNU, LAMA3, LAMC2, LBH, LDHA, LDHB, LDLR, LGALS3, LGMN, LIG1, LILRA2, LIMS3, LMO2, LNP1, LPAR4, LPCAT3, LPL, LRG1, LRP5, LRRC8C, LUM, LY6E, LYRM2, LYSMD4, LYST, MACO1, MAD2L1BP, MAN2B2, MAOA, MAP3K14, MAP3K7, MAPK1, MAPK10, MAPK11, MARCKSL1, MASP1, MAX, MBTD1, MCF2L, MCM2, MCM4, MCM5, MCM6, MCM7, MDC1, MDK, MDM2, MDN1, MED17, MEIS2, MEPCE, MFF, MFSD12, MFSD2A, MGP, MICALL2, MICB, MID1, MID1IP1, MLH1, MLST8, MLXIP, MMP11, MND1, MOS, MPC1, MRPL16, MRPL23, MRPL24, MRPL50, MRTO4, MSMP, MT-ND6, MTCH1, MTDH, MTHFD2L, MTMR1, MTMR10, MTNR1A, MTO1, MVD, MVP, MYBL1, MYC, MYH10, MYH14, MYO10, MYO5B, MYO6, NAA11, NANS, NAP1L1, NARS1, NCK2, NCLN, NCOA4, NDUFA9, NEDD4, NEDD8, NEK4, NEO1, NETO2, NFIA, NFKBIA, NGF, NIPSNAP3B, NMD3, NMI, NNAT, NOSTRIN, NPNT, NPTX2, NPY, NPY5R, NR1D2, NR2E1, NR2F2, NR5A1, NRBF2, NRBP2, NRCAM, NRP1, NSFL1C, NSMCE2, NUCB1, NUDT4, NUP43, NUPR1, OAT, OCLN, OGA, OGDH, OPN3, OR10H4, OR11G2, OR1S2, OR2M5, OR7D4, OR7E24, P2RX7, PABPN1, PACSIN2, PAG1, PAGR1, PAK2, PALD1, PAM, PARD3, PARM1, PARP1, PBXIP1, PCBP4, PCDH11X, PCDH18, PCLAF, PCYOX1, PDCD6, PDE1A, PDE4DIP, PDE8A, PDGFB, PDGFRB, PDHA1, PDLIM4, PDS5A, PDZK1, PECAM1, PEMT, PFKFB1, PFKFB3, PGPEP1, PHF21A, PHKG1, PID1, PIGA, PIH1D1, PIK3C2B, PIMREG, PLAUR, PLCD1, PLD3, PLEKHB2, PLEKHF1, PLG, PLK4, PLP1, PM20D2, PMAIP1, PML, PMP22, PNRC1, POF1B, POLR2D, POLR2I, POSTN, PPAT, PPIL2, PPP1R15A, PPP1R3A, PPP2CB, PPP2R1B, PPP3CA, PPP3CB, PRAMEF12, PRELP, PRIM1, PRKAR2B, PROS1, PRPF6, PSAP, PSCA, PSMA2, PSMA5, PSMA6, PSMB6, PSMB8, PSMD8, PSME1, PTEN, PTER, PTF1A, PTGDR, PTK2B, PTK7, PTPN22, PTPRD, PTPRF, PTPRR, PXDC1, PYCR2, QNG1, QRFP, RAB11A, RAB1A, RAB27A, RAB30, RAB31, RAB3D, RAB5A, RAC1, RAD51AP1, RAD52, RAI14, RALA, RAP1A, RASA1, RASEF, RASGRF2, RBBP9, RBM15, RBPMS, RCC1, RCVRN, REG3A, RET, RGS1, RGS3, RGS7, RHOBTB1, RHOG, RIF1, RIMBP3C, RIOK3, RIPK2, RND1, RNF157, RNMT, RNPC3, RNPS1, RPL21, RPL31, RPL38, RPLP0, RPS12, RPS17, RPS21, RPS27A, RPS6KA1, RPS6KA3, RPTN, RRP12, RRP9, RSBN1, RUNX1, RWDD4, RXFP1, RXRA, S100A14, S100A9, S100P, SAC3D1, SAMD3, SAR1B, SARDH, SASH3, SCARA3, SCEL, SCG5, SCO2, SDC1, SDHB, SEC24A, SEMA3B, SEMA3E, SERBP1, SERINC3, SESTD1, SF3B3, SFPQ, SGPL1, SH3BGRL, SHC1, SHCBP1, SHISA3, SHMT1, SHMT2, SHROOM4, SIGLEC15, SIPA1L2, SIRPA, SLC12A6, SLC16A4, SLC16A8, SLC25A10, SLC25A23, SLC25A30, SLC25A46, SLC35B3, SLC35F2, SLC38A1, SLC39A14, SLC4A8, SLC5A2, SLC67A1, SLC6A20, SLC7A1, SLC7A8, SLF2, SLIT3, SMAD6, SMAD7, SMC3, SMG7, SMYD3, SNAP23, SNRNP27, SNRPD3, SNRPE, SNRPF, SNU13, SNX5, SOAT1, SOCS1, SOD1, SORL1, SORT1, SOX4, SPAM1, SPARC, SPCS2, SPIC, SPRED2, SREBF1, SRPK2, SRPRB, SRSF1, SRSF2, SRSF3, SRSF7, SSBP1, ST14, STAU2, STK11, STK39, SUV39H2, SVIL, SYT1, TAB1, TAF6, TAF9B, TAGLN2, TAPBP, TBC1D8, TBCB, TCEA1, TCEA3, TCFL5, TEAD1, TEF, TERF1, TEX264, TFDP1, TFPI, TGM2, THBS2, TIAM1, TIE1, TIMP3, TJAP1, TLE5, TLR2, TMED10, TMEM177, TMEM59L, TMOD1, TNFAIP3, TNFAIP8, TNFRSF10B, TNFRSF10D, TNFRSF12A, TNIP1, TNNI3, TNNT1, TNPO1, TNPO2, TNRC6B, TOM1L1, TOMM70, TOP2A, TP53INP2, TPM1, TPST1, TPX2, TRAF6, TRAFD1, TRAPPC14, TRAPPC4, TRD, TREM2, TREX1, TRIB2, TRIM23, TRIM54, TRIM7, TRIP4, TRPC1, TSC2, TSHZ2, TSNAXIP1, TSPAN6, TSPAN8, TSPYL1, TSPYL2, TSR3, TST, TTC17, TTK, TUB, TUBB2A, TYMP, TYMS, TYROBP, U2SURP, UBE2B, UBE2D3, UBE2D4, UBE2L6, UBL4A, UCK2, UGT1A10, UGT2B28, UHRF1, UNKL, UPK1A, UQCRC2, URI1, USP43, USP6, VAMP2, VAV3, VCAM1, VGLL1, VHL, VLDLR, VPS39, VSIG10, VWA5A, WASL, WDR11, WDR64, WEE1, WFDC2, WNT10A, WNT16, WNT5A, WNT7A, WWC1, WWOX, XBP1, XPC, YBX1, YIF1B, YWHAE, YWHAZ, ZBED1, ZBED3, ZFP36, ZFP36L1, ZG16B, ZNF146, ZNF219, ZNF227, ZNF266, ZNF274, ZNF286A, ZNF367, ZNF593, ZNF789, ZNF791, ZNF85, ZWILCH, ZXDB

Column: ADVS-8-2101458-s006.xlsx-S_Table_8_1_TCGA-Unnamed_109
Caption: Supporting Table 8.1  Click here for additional data file
Genes (1030): ABCA1, ABCA2, ABCB7, ABCD1, ABO, ACAA2, ACAD8, ACKR3, ACOT2, ACOX1, ACTN1, ADAM10, ADAM20, ADAMDEC1, ADCY10, ADCY6, ADGRG1, ADGRL1, ADM, ADRM1, AGR2, AHNAK, AHR, AJUBA, AK1, AKAP13, AKAP9, ALDH3A2, ALDH3B2, ALG13, ALG6, ALOX5, ALOX5AP, AMD1, AMPD3, ANKMY2, ANKRA2, ANKRD1, ANO10, ANXA1, ANXA3, ANXA5, AP2A2, AP3M2, APOD, APOE, APOL6, APP, AREG, ARHGAP29, ARHGEF10, ARID5B, ARL6, ASB1, ASCC3, ASF1A, ASS1, ATAD2, ATG16L1, ATP5F1B, ATP5PB, ATP5PO, ATP6V0A2, AURKB, AUTS2, B4GALT3, BACE1, BACH1, BAG6, BAK1, BBX, BCAR1, BCAS3, BCL10, BCL2, BCL2L14, BCL6, BDKRB2, BET1, BHLHE40, BICD2, BID, BIRC5, BLM, BMERB1, BMP2, BMP7, BNIP3, BPI, BRCA2, BST2, BTBD3, BTG3, BTK, C11orf58, C18orf54, C1QA, C1QL1, C1QTNF6, C1RL, C1S, C3AR1, C9orf40, C9orf78, CA4, CABP1, CACNA1B, CACNG5, CACYBP, CAD, CADM4, CALCA, CALD1, CAND2, CAP2, CAPRIN1, CASP9, CATSPERE, CAV2, CBX5, CCDC169, CCL17, CCL3, CCNA2, CCNB1, CCNB2, CCNC, CCND2, CCNE1, CCNF, CCR10, CCR2, CCS, CD177, CD244, CD34, CD36, CD4, CD55, CD59, CD70, CD80, CDC27, CDC42EP2, CDC50B, CDC7, CDCA7L, CDH10, CDH13, CDH2, CDH22, CDK19, CDKN1A, CDKN1C, CDT1, CENPA, CENPE, CENPP, CEP164, CEPT1, CER1, CES1, CES2, CFAP298, CFC1, CFD, CFDP1, CH25H, CHAC1, CHCHD2, CHD2, CHGB, CHL1, CHMP1B, CHN1, CHST11, CHST7, CKAP2, CKM, CKS1B, CKS2, CLDN7, CLINT1, CLK1, CLMN, CLN5, CLN6, CLOCK, CLPTM1, CMSS1, CNN2, CNOT8, CNR1, CNTN6, COA5, COL3A1, COL4A2, COL4A6, COL5A2, COL6A1, COL9A3, COLEC12, COMT, COX4I1, COX6C, COX7C, CRACD, CRIM1, CRIP1, CRISP3, CRK, CRY1, CRYM, CSE1L, CSF1, CSF1R, CSF2RB, CSNK1D, CST3, CSTA, CTNNB1, CTNNBIP1, CTNND2, CTNS, CTR9, CTSB, CTSC, CTSS, CTSW, CTTN, CUL5, CUX1, CXCL14, CXCR4, CYBRD1, CYP2A6, CYP2C8, CYP39A1, CYSLTR2, CYYR1, DALRD3, DBP, DCK, DCTN5, DCTN6, DDX18, DDX47, DDX52, DDX6, DEFB1, DEK, DEPDC1, DHCR24, DHCR7, DHRS3, DIAPH3, DKK1, DLG1, DNAH14, DNAI7, DNAJC21, DNAJC9, DNALI1, DOCK10, DOCK3, DOCK4, DTX3, DUOX2, DUSP7, DUSP8, DYRK2, EBF4, EDA, EDIL3, EEF1AKMT1, EFNA1, EHD1, EHF, EIF2S2, ELL, ELMO1, ELOA, ELOB, ELOC, ELP2, EMC8, ENDOD1, ENG, ENO1, EPB41L2, EPHX1, ERCC6, ERLIN1, ERRFI1, EWSR1, EXOC6, F10, FA2H, FABP5, FAM13B, FAM3A, FANCG, FAS, FBL, FBP1, FBXL7, FBXW2, FDXR, FGD3, FGD4, FGF12, FGFBP1, FGFR2, FGFR4, FH, FHL1, FHL2, FKBP1B, FKBP2, FKBP9, FLII, FNBP1L, FOS, FOXJ2, FOXK2, FOXN3, FRAS1, FUBP1, FXYD4, FZD8, G6PD, GABPB2, GABRA6, GABRG1, GADD45B, GALNT3, GALNT7, GANAB, GAPDH, GART, GAS6, GATA6, GCH1, GCKR, GDF11, GEMIN5, GFER, GFUS, GIMAP5, GIPC2, GJE1, GK5, GLMN, GNAS, GNG4, GNMT, GNS, GOLGA4, GOLGA8H, GOLPH3, GOLPH3L, GOSR1, GP1BA, GPC1, GPC3, GPD1L, GPM6A, GPR171, GPR173, GPR183, GPR20, GPR39, GPX8, GSDMC, GSPT2, GSTA2, GTF2H1, GTPBP4, GTSE1, GXYLT2, GYPC, GZMA, H1-10, H2BC12, H2BC21, H3C1, H3C11, H3C12, HACL1, HAND1, HCLS1, HDC, HEXIM1, HEY1, HGFAC, HGH1, HHEX, HIF1A, HLA-C, HMGB1, HMGCL, HMGCS1, HMOX1, HNRNPA1, HOXA1, HOXA5, HOXB1, HPCAL1, HRAS, HRH1, HS3ST6, HSD11B2, HSPB8, HSPG2, HSPH1, HTR5A, HTRA2, HTT, ICA1L, ID4, IDE, IER3, IFI44, IFI44L, IFNA8, IFNB1, IFNGR1, IGFBP3, IGK, IL10, IL15, IL16, IL1R2, IL1RN, IL33, IL6ST, INO80D, INSIG1, IRF7, IRF9, IRS1, ITGA11, ITGA9, ITGAV, ITGB1, ITGB4, ITPR2, JUN, KAT2B, KAT6A, KCNC1, KCNF1, KCNG4, KCNK5, KCTD7, KDM3B, KDM5B, KHK, KHNYN, KIAA0513, KIAA1143, KIAA1191, KIF1B, KIFC1, KIR2DL1, KLC1, KLF11, KLF2, KLF4, KLF9, KLHL11, KLHL5, KLK8, KPNA2, KPNB1, KRAS, KRT23, KRT5, LAMA4, LAMA5, LAMP2, LAMTOR5, LARP4B, LCLAT1, LDB2, LDB3, LDHB, LEF1, LGALS1, LGALS4, LILRB3, LITAF, LMAN2, LMO4, LOXL1, LOXL3, LPCAT2, LRCH4, LRP1, LRRC46, LSS, LTAP1, LTBP1, LTK, LTN1, LY6H, LY9, LYN, LYST, LYZ, MACF1, MAD2L1, MAFF, MAGEA1, MAGED4B, MAML3, MAN1A1, MANBA, MAOB, MAP3K1, MAP4K1, MAP4K4, MAPK10, MAPK13, MAPK8, MAPKAPK3, MAPKBP1, MAPT, MARCKS, MAX, MBD1, MCM4, MCM7, MDGA1, MEAF6, MED26, MED6, MEIS1, MFSD2A, MFSD6, MID1IP1, MLH1, MLST8, MMD, MMP1, MMP11, MMP16, MN1, MORN5, MPDU1, MPHOSPH8, MR1, MRC1, MRPL15, MRPL3, MRPL34, MRPL42, MRPL53, MRPS27, MSTO1, MSX2, MT-ND6, MT1X, MTLN, MTSS2, MVP, MYBL2, MYC, MYH11, MYH9, MYO6, MYO9B, N4BP1, N4BP2L1, N4BP3, NACC2, NAGA, NAPSA, NASP, NBL1, NCAM2, NCK1, NDRG1, NDUFA9, NDUFAF4, NEBL, NECTIN4, NELL2, NEU3, NF1, NF2, NFATC1, NFIB, NFKBIZ, NFS1, NGDN, NGFR, NHERF1, NHP2, NIM1K, NKD2, NKTR, NKX2-5, NME7, NOS2, NPC1, NPR3, NPRL2, NPRL3, NR1H4, NR5A2, NRDC, NRIP1, NRM, NRXN3, NSMCE4A, NSUN7, NT5C1B, NTS, NTSR2, NUAK1, NUBPL, NUCB2, NUDT15, NUDT4, NUDT5, NUFIP2, NUMB, NUP133, NUP188, NUP43, NUP85, NUP88, NXT2, ODC1, OGFOD1, OGG1, OIP5, OLFML2A, OR1S1, OR2M3, OR2T6, OR9A4, ORM1, OSBPL6, OTC, OTULIN, OTULINL, OVOL2, P2RY10, P2RY13, P4HA1, PACRGL, PAK1, PAM, PAPSS1, PARD6B, PAWR, PAX1, PC, PCK1, PCNA, PDCD6, PDCL3, PDE4B, PDGFRA, PDHB, PDX1, PDXK, PEG3, PELI2, PEPD, PER1, PGAM1, PGM1, PHGDH, PHLDA1, PIGA, PIGP, PIK3C2G, PIK3R3, PITPNA, PIWIL2, PKD2, PKP3, PLAA, PLAAT2, PLAUR, PLCB1, PLCG1, PLCL2, PLCXD1, PLEC, PLEKHH1, PLLP, PLP1, PLSCR1, PMAIP1, PMEPA1, PNKP, PNMA1, PNRC1, POLR2F, POLR2J, POMC, PPFIBP2, PPP1R3C, PPP2CA, PRKACG, PRKAG2, PRKAR1A, PRKCZ, PRMT5, PRX, PSKH1, PSMA3, PSMA6, PSMA7, PSMB7, PSMB9, PSMD1, PSMD9, PSME2, PSTPIP1, PTAFR, PTCH1, PTEN, PTGER2, PTGER4, PTGS1, PTN, PTOV1, PTP4A1, PTTG1, PUDP, PYCR1, QPCT, QSOX1, RAB13, RAB25, RAB27A, RAB29, RAB31, RAB3A, RAB3IP, RAB5A, RABGAP1L, RAD50, RAD51, RAD51B, RAMP1, RAMP3, RANGAP1, RAP1B, RASGRF2, RASGRP1, RBBP4, RBFOX1, RBL1, RBM33, RBM39, RBMS3, RBMX, RBPMS, RCAN1, RCBTB1, RECQL4, RELA, RETNLB, RFC5, RHBDL1, RIC8B, RICTOR, RIF1, RIMKLB, RIOX2, RNF125, RNF2, RNF220, RNF5, RNGTT, RPA3, RPL31, RPL39, RPLP0, RPLP1, RPS13, RPS18, RPS28, RPS6KB1, RPS7, RPSA, RRAS2, RRM1, RRM2, RRP36, RUFY4, RUNX1T1, S100A4, S100P, SAC3D1, SACS, SDC4, SEC14L1, SEC23A, SEC24A, SELENBP1, SEMA3C, SEMA6D, SENP3, SERHL2, SERPINE1, SERPINI1, SEZ6L, SFI1, SFMBT1, SFTPA1, SHC1, SHMT2, SINHCAF, SIX2, SLC10A3, SLC12A1, SLC12A6, SLC15A3, SLC16A3, SLC22A4, SLC23A1, SLC25A1, SLC25A19, SLC25A20, SLC25A37, SLC25A40, SLC25A44, SLC26A4, SLC27A2, SLC4A4, SLC5A3, SLC6A8, SLC7A3, SLC9A2, SLPI, SMAP2, SMARCA2, SMC5, SMIM15, SMO, SNRNP40, SNRPE, SNX10, SOCS3, SOS1, SOX12, SPARCL1, SPATA6L, SPINK6, SPOCK2, SPON2, SPP1, SPRY2, SPTLC1, SRGAP2, SRSF11, SRSF3, SRSF4, SSR1, SSX2IP, ST3GAL5, ST8SIA5, STAG2, STAG3, STAP1, STAT4, STK10, STK25, STK26, STOM, SULT2A1, SUSD3, SUSD4, SUSD6, SYNGR1, SYTL1, SYTL2, SZT2, TAF10, TAF9B, TBK1, TBP, TBPL1, TCEA1, TCEAL2, TCTA, TESC, TESMIN, TEX2, TFDP2, TFPI, TGFB1, TGFB3, TGIF2, THOC1, THOP1, THYN1, TIE1, TIMELESS, TIMM17A, TIMM50, TINF2, TIPARP, TK2, TLE4, TLL1, TLR1, TM7SF2, TMEM147, TMEM154, TMEM158, TMEM37, TMEM44, TMEM53, TMEM59, TMEM71, TNFAIP1, TNFAIP2, TNFAIP6, TNFAIP8, TNFRSF10A, TNFRSF10B, TNFRSF11B, TNNI3, TOM1L1, TOP1, TOPORS, TOR1AIP1, TPD52, TPP1, TPR, TRA2B, TRAM1, TRAP1, TRAPPC14, TRAPPC2, TRAPPC8, TRIB2, TRIL, TRIM32, TRIP6, TRMT10C, TRPC1, TSFM, TSPAN12, TSPAN13, TTC3, TTC39B, TTC9, TTLL5, TTR, TUBA1A, TUBB4B, TUBGCP3, TXN2, TYMP, TYMS, UBA2, UBA52, UBA7, UBE2C, UBE2L6, UBE4B, UCP1, UNC93B1, UQCRFS1, USP29, USP34, USP48, VAMP7, VASP, VCL, VHL, VMA21, VPS35L, VPS39, VSIG10, VWF, WARS1, WASF1, WDR33, WDSUB1, WFDC5, WFS1, WHRN, WNT2, WNT3A, WNT5A, XPO1, XRN1, YPEL1, YPEL3, YWHAB, YWHAQ, YWHAZ, ZCCHC24, ZFHX3, ZFP36L2, ZFYVE1, ZG16, ZNF114, ZNF146, ZNF148, ZNF165, ZNF207, ZNF211, ZNF212, ZNF229, ZNF253, ZNF277, ZNF296, ZNF3, ZNF468, ZNF518A, ZNF541, ZNF613, ZNF620, ZNF622, ZNF688, ZRANB2, ZSCAN12, ZWILCH, ZXDC
